Paper: PMC7471622 (part 1 of 5)
Source: Rummagene, which extracts columns of genes from supplementary tables. Genes are given as human symbols even where the study used another organism, and not in the table's order.

Column: mmc6.xlsx-up_or_down_age_Toddler_adult-Table_S6_Lists_of_genesets_gene_categories_that_were_found_up_and_down_regulated_during_alpha_cell_maturation
Caption: Table S6Related to Figure 2D. Lists of gene sets that were found up- and down-regulated during α-cell maturation and the lists of genes driving the pseudotime modules displayed in Figure 2C
Genes (34): ADAMTS4 AEBP1 AHR AMOTL1 ANXA1 C1S CALD1 COL15A1 COL18A1 COL4A1 COL4A2 DIMT1 EBF1 EMP1 GNG11 IFITM1 IGFBP5 KCNE4 LAMA4 LOXL2 MSN MYC PMP22 PRDM1 PTPRE RBMS1 RUNX1 SFRP2 SH3KBP1 SPARC STC1 TFPI TIMP3 TPM2

Column: mmc6.xlsx-up_or_down_age_Toddler_adult-Unnamed_1
Caption: Table S6Related to Figure 2D. Lists of gene sets that were found up- and down-regulated during α-cell maturation and the lists of genes driving the pseudotime modules displayed in Figure 2C
Genes (19): CASP1 CAV2 CCN2 DEFB1 EDN1 ENG HLA-B HNF1B ITGA5 MYOF SERPING1 SOX4 STAT6 TGIF1 TINAGL1 TPM1 TRPC4AP TSPO ZNF217

Column: mmc6.xlsx-up_or_down_age_Toddler_adult-Unnamed_2
Caption: Table S6Related to Figure 2D. Lists of gene sets that were found up- and down-regulated during α-cell maturation and the lists of genes driving the pseudotime modules displayed in Figure 2C
Genes (15): CALD1 CCN1 CCN2 COL4A1 COL4A2 EFEMP2 FGF2 ITGA5 LOXL2 PMP22 SPARC THBS1 TIMP3 TPM1 TPM2

Column: mmc6.xlsx-up_or_down_age_Toddler_adult-Unnamed_3
Caption: Table S6Related to Figure 2D. Lists of gene sets that were found up- and down-regulated during α-cell maturation and the lists of genes driving the pseudotime modules displayed in Figure 2C
Genes (14): ADAMTS4 AEBP1 CASP1 CCND2 EMP1 FLT1 GRN HLA-B ITGA5 MGST1 PLAU PRKCA RAB32 TIMP3

Column: mmc6.xlsx-up_or_down_age_Toddler_adult-Unnamed_4
Caption: Table S6Related to Figure 2D. Lists of gene sets that were found up- and down-regulated during α-cell maturation and the lists of genes driving the pseudotime modules displayed in Figure 2C
Genes (54): ACVRL1 ADM AGT AKR1C3 ANXA1 ASPN CAV2 CCN1 CCN2 CCND1 COL18A1 COL4A1 COL4A2 EDN1 EMP1 ENG ETS2 FGF2 GJC1 GNAT2 HNF1B HPS6 IFT122 IGFBP5 ITGA5 KDR KITLG LOXL2 MAFF MEGF8 MSN MYC NCOR1 NOTCH4 PDLIM5 PECAM1 PGF PLAU PODXL PPP3CA PRDM1 PTEN RUNX1 SEMA3A SFRP2 SOX4 SPRY2 STAT6 STC1 TIMP3 TPM1 VPS52 VTN ZFAND5

Column: mmc6.xlsx-up_or_down_age_Toddler_adult-Unnamed_5
Caption: Table S6Related to Figure 2D. Lists of gene sets that were found up- and down-regulated during α-cell maturation and the lists of genes driving the pseudotime modules displayed in Figure 2C
Genes (20): AGT ANXA1 APP ARHGEF2 BAD BOK CASP1 DDX3X EMP1 IFI6 ITPRIP KITLG PTEN RNASEL SFRP2 SPTAN1 THBS1 TIMP3 TRAF2 TSPO

Column: mmc6.xlsx-up_or_down_age_Toddler_adult-Unnamed_6
Caption: Table S6Related to Figure 2D. Lists of gene sets that were found up- and down-regulated during α-cell maturation and the lists of genes driving the pseudotime modules displayed in Figure 2C
Genes (7): CELA2A GLUL MGST1 PLA2G1B REG1B REG3G THBS1

Column: mmc6.xlsx-up_or_down_age_Toddler_adult-Unnamed_7
Caption: Table S6Related to Figure 2D. Lists of gene sets that were found up- and down-regulated during α-cell maturation and the lists of genes driving the pseudotime modules displayed in Figure 2C
Genes (6): AGT FZD4 NFKBIB NFKBIE RUNX1 TRAF2

Column: mmc6.xlsx-up_or_down_age_Toddler_adult-Unnamed_8
Caption: Table S6Related to Figure 2D. Lists of gene sets that were found up- and down-regulated during α-cell maturation and the lists of genes driving the pseudotime modules displayed in Figure 2C
Genes (20): ADM AGT AKR1C3 ANXA1 ARL2BP BAD CACNA1C ECE1 EDN1 FZD4 G6PC2 GLUL HNF1B PCSK2 PPP3CA PRKCA RAB11FIP3 SDR16C5 SGPL1 SOX4

Column: mmc6.xlsx-up_or_down_age_Toddler_adult-Unnamed_9
Caption: Table S6Related to Figure 2D. Lists of gene sets that were found up- and down-regulated during α-cell maturation and the lists of genes driving the pseudotime modules displayed in Figure 2C
Genes (8): ANK3 ARHGEF38 FOSB IGFBP5 KCNT2 NUDT16 RGS12 TEKT2

Column: mmc6.xlsx-up_or_down_age_Toddler_adult-Unnamed_13
Caption: Table S6Related to Figure 2D. Lists of gene sets that were found up- and down-regulated during α-cell maturation and the lists of genes driving the pseudotime modules displayed in Figure 2C
Genes (7): BIRC3 CAB39L CASP8 DDIT4 INS PIK3CB PRKAB1

Column: mmc6.xlsx-up_or_down_age_Toddler_adult-Unnamed_14
Caption: Table S6Related to Figure 2D. Lists of gene sets that were found up- and down-regulated during α-cell maturation and the lists of genes driving the pseudotime modules displayed in Figure 2C
Genes (12): CEP19 DEUP1 DLK1 INS-IGF2 LIPG MFAP3L NAV3 PPP2R2C SERINC2 SLC6A17 SPATA18 TIGD2

Column: mmc6.xlsx-down_with_age_Adolescent_adult-Table_S6_Lists_of_gene_sets_that_were_found_up_and_down_regulated_during_alpha_cell_maturation
Caption: Table S6Related to Figure 2D. Lists of gene sets that were found up- and down-regulated during α-cell maturation and the lists of genes driving the pseudotime modules displayed in Figure 2C
Genes (10): AGT AHR CELSR2 MGST1 PDPR PIGV PPIL6 SETD4 TMEM37 TRIM21

Column: mmc6.xlsx-down_with_age_Adolescent_adult-Unnamed_1
Caption: Table S6Related to Figure 2D. Lists of gene sets that were found up- and down-regulated during α-cell maturation and the lists of genes driving the pseudotime modules displayed in Figure 2C
Genes (5): AHR CD276 LTBP2 STK17B WNT5A

Column: mmc6.xlsx-Figure_2C_scorpius_modules-feature
Caption: Table S6Related to Figure 2D. Lists of gene sets that were found up- and down-regulated during α-cell maturation and the lists of genes driving the pseudotime modules displayed in Figure 2C
Genes (39): ALDH1A1 ATP5IF1 ATP5MG ATP5MJ BEX3 BTG2 CHGB COA3 COX6C CRYBA2 DBI EGR1 FOS H4C3 HFE HLA-B HLA-C HLA-F HLA-G HSPA8 NDUFA11 NDUFA13 NDUFB11 NDUFB2 PCSK2 PDCD4 PHPT1 PRDX3 PTPRN2 REG1A RIN2 SCGN SEC11C SLC30A8 SLC38A4 SNRPN SNURF TM4SF4 TSTD1

Column: mmc7.xlsx-Enriched_in_alpha-Table_S7_related_to_Figure_2F_Lists_of_genesets_gene_categories_that_were_found_enriched_in_alpha_cells_as_compared_with_beta_cells_from_non-diabetic_adults
Caption: Table S7Related to Figure 2F. Lists of gene sets that were found enriched in α-cells as compared with β-cells from non-diabetic adults
Genes (34): AFMID ANO6 ANXA4 ATP1B1 CA2 CD44 CD74 CNN3 CXCL1 DSC2 GSTP1 HLA-B IGFBP7 KLF6 KRT19 KRTCAP3 LAD1 LDHA MACC1 MAP4K4 MYOF NFIB NME7 RHOC S100A10 S100A16 S100A6 SERPINA1 SLC15A1 SLC38A1 TM4SF1 TMSB10 TSPAN8 ZNF217

Column: mmc7.xlsx-Enriched_in_alpha-Unnamed_1
Caption: Table S7Related to Figure 2F. Lists of gene sets that were found enriched in α-cells as compared with β-cells from non-diabetic adults
Genes (8): GSTA2 HSPB1 MECOM MUC1 PRSS3 RNASE1 SPINK1 YBX3

Column: mmc7.xlsx-Enriched_in_alpha-Unnamed_2
Caption: Table S7Related to Figure 2F. Lists of gene sets that were found enriched in α-cells as compared with β-cells from non-diabetic adults
Genes (37): AHNAK AKAP13 AMOTL1 ANO6 BMP1 CKS2 CLIC4 COL5A1 CRISPLD2 CTSB FAP FBN1 GPC6 ITGA2 ITGB5 JAG1 LAMB1 MECOM MYOF NNMT NRP1 PHLDA1 PLIN2 PLOD1 RHOC RNASE1 RND3 RNF24 S100A16 SPATS2L TGFBI TMEM98 TMSB10 TSPAN14 UACA VIM ZYX

Column: mmc7.xlsx-Enriched_in_alpha-Unnamed_3
Caption: Table S7Related to Figure 2F. Lists of gene sets that were found enriched in α-cells as compared with β-cells from non-diabetic adults
Genes (9): APOH CEP126 DAPK1 PTP4A3 RNF149 SAMD5 SERTM1 SPINK1 SPTSSB

Column: mmc7.xlsx-Enriched_in_alpha-Unnamed_4
Caption: Table S7Related to Figure 2F. Lists of gene sets that were found enriched in α-cells as compared with β-cells from non-diabetic adults
Genes (20): BMP1 CD44 COL5A1 CXCL1 CXCL8 FAP FBN1 IGFBP2 ITGA2 ITGB1 ITGB5 NNMT PDLIM4 PLOD1 PPIB RGS4 RHOB SCG2 TGFBI VIM

Column: mmc7.xlsx-Enriched_in_alpha-Unnamed_5
Caption: Table S7Related to Figure 2F. Lists of gene sets that were found enriched in α-cells as compared with β-cells from non-diabetic adults
Genes (28): ADCY5 ALDH2 B2M BIRC3 CLEC11A CLU CTSB CTSS CXCL1 CXCL2 ELF3 GADD45G HLA-B IGFBP2 ITGB1 ITPR1 JAG1 MARCKSL1 MUC1 NFKB2 OTUD7B PSME2 RHOB RNASE4 RND3 ST3GAL3 TM4SF1 VIM

Column: mmc7.xlsx-Enriched_in_alpha-Unnamed_6
Caption: Table S7Related to Figure 2F. Lists of gene sets that were found enriched in α-cells as compared with β-cells from non-diabetic adults
Genes (11): ATP5MC1 COX6A1 COX7A1 COX7A2 COX8A FABP5 NDUFA1 PSME2 RICTOR RPLP2 UQCR11

Column: mmc7.xlsx-Enriched_in_alpha-Unnamed_7
Caption: Table S7Related to Figure 2F. Lists of gene sets that were found enriched in α-cells as compared with β-cells from non-diabetic adults
Genes (85): AKAP13 AKR1C3 ANO6 ANXA4 ARX ATP2A2 BAX BMP1 BMPR1B BSG CA2 CALR CD109 CD44 CD63 CDC42 CEACAM1 CLDN3 CLIC4 CNN3 COL5A1 CTSB CTSZ DGAT2 DLL4 DNPH1 DSG2 DUSP5 EFNA1 EFNB2 EHF ELF3 ENAM EPCAM EPHA4 EYS EZR FABP5 GATA6 GLI3 GSTA1 GSTA2 IFT140 IRX2 ISL1 ITGA2 ITGB1 ITGB5 JAG1 KLHL41 KRAS LAMB1 LARGE1 LDB2 MARCKS MYL6 MYORG NFIB NPNT NRP1 PALLD PFN1 PLOD1 PLXNA1 POPDC1 PPARGC1A PRLR RAP2B RHOB RHOC SEMA3E SGCZ SH3PXD2B SIDT2 SKI SLC40A1 STC2 TGFBI TJP2 TM4SF4 USH2A VASP VDR VIL1 VIM

Column: mmc7.xlsx-Enriched_in_alpha-Unnamed_8
Caption: Table S7Related to Figure 2F. Lists of gene sets that were found enriched in α-cells as compared with β-cells from non-diabetic adults
Genes (227): ABCB1 ADCY2 ADCY5 ADGRL2 AFMID AKAP13 AKR1C3 ALYREF AMOTL1 ANKRD42 ANO6 AOX1 ARRDC1 ARRDC2 ATG2A ATP2A2 ATP2B4 ATP5MC1 BACE2 BIRC3 BMPR1B BTC C21orf58 C2CD4B CA2 CALR CCAR1 CCDC141 CCDC157 CD36 CD44 CKS2 CLDN3 CLEC11A CLEC4A CLPTM1 CNN3 COL5A1 COX7A1 CRISPLD2 CTDSP1 CTSS CTSZ CXCL1 CXCL2 CXCL8 DAPK1 DDA1 DDAH2 DEGS2 DLL4 DMD DNAAF11 DNM2 DNPH1 DSC2 ECSIT EFCAB5 EIF5A ELF3 ENAM ENTR1 EPHA4 EYS FABP5 FAM167A FASTK FHDC1 FLII FRMD4B FSTL5 FXYD3 GADD45G GALE GAPDH GBP2 GFOD2 GOT2 GPAM GPC6 HDHD5 HEXD HID1 HIGD1A HLA-E HMGB3 IFIH1 IGSF21 IL17RA INSYN2A IPO4 IQGAP2 ITGA2 ITGB1 JAG1 JPT1 KLB KLHL41 KRT19 KRTCAP3 LAD1 LAMB1 LARGE1 LCORL LDB2 LIPG LLGL1 LMCD1 LOC391322 LYRM4 MAP4K4 MAP7D3 MARCKSL1 MBOAT4 MECOM MED15 METTL1 MGAT1 MMP16 MOV10 MRPL4 MT1G NCMAP NCS1 NEURL3 NFIB NFKB2 NFKBIE NME7 NPNT NRP1 NTRK2 NUDC NXT2 ODAD4 PDK4 PDLIM4 PI4K2B PLA2G15 PLOD1 PMPCA POLR3D POMT2 PPIB PPP1R3B PPP2R2B PPP3CC PPP5C PRDX2 PRRG2 PRRG4 PRSS12 PRSS3 PSMB9 PTP4A3 PTPRH RAP2B REM2 RGS4 RHOB RMC1 RNF103 RNF24 S100A16 SASH1 SCYL3 SELENOI SH3RF1 SIDT2 SLC15A1 SLC20A2 SLC22A17 SLC35B4 SLC38A1 SLC44A4 SLC5A6 SMOC1 SNRPB SNX12 SNX22 SORBS1 SPA17 SPINK1 SPTSSA SYNGR4 TAF10 TBC1D23 TIMM50 TJP2 TLCD1 TM4SF1 TM4SF4 TMEM45B TMEM98 TMSB10 TNFSF10 TPD52L1 TRMT1 TSPAN17 TSPAN8 UACA UBFD1 UBTD2 UQCRC1 USP10 VAPB VARS1 VDR VIL1 VWA1 WDCP YBX3 ZACN ZDHHC9 ZFP36 ZNF20 ZNF208 ZNF263 ZNF430 ZNF497 ZNF558 ZNF567 ZNF704 ZNF860 ZNRF1 ZSCAN1 ZYX

Column: mmc7.xlsx-Enriched_in_alpha-Unnamed_9
Caption: Table S7Related to Figure 2F. Lists of gene sets that were found enriched in α-cells as compared with β-cells from non-diabetic adults
Genes (216): A1CF ABCB1 ACTG1 ADCY3 ADCY5 AFMID AHNAK AKAP13 AKR1C3 ALYREF AMOTL1 ANG ANO6 ARRDC1 ARRDC2 ATAD2 ATP5F1E ATP5MC1 ATP5MF ATP5MF-PTCD1 B2M BAX BSG CA2 CABLES2 CALR CCAR1 CD63 CD74 CD99 CDAN1 CDC42 CEACAM1 CFL1 CHGA CKS2 CLDN2 CLDN3 CLEC11A CLEC4A CLPTM1 CMTM6 COL5A1 COX6A1 COX7A2 COX7B COX8A CRISPLD2 CRYBA2 CTDSP1 CTSB CTSS CXCL1 CXCL2 CXCL8 CYSTM1 DDA1 DDAH2 DLL4 DNM2 DNPH1 DSC2 ECSIT EFCAB5 EIF5A ELF3 ENTR1 EZR FAP FBN1 FTL GALE GDF15 GFOD2 GLUD2 GNB2 GPAM GSTM1 HABP2 HCN3 HEBP1 HINT1 HIP1R HLA-C HLA-E HLA-G HSPB1 HSPE1 HYPK IFIH1 IGSF21 IL17RA INSYN2A IPO4 IRAK2 ITGA2 ITGB5 JAG1 JPT1 KANK1 KMO KRT19 KRTCAP3 LAMB1 LMNB2 LOC391322 LYRM4 MARCKSL1 MCTS2 MECOM MED15 METTL1 MIGA2 MMP16 MOB2 MT1G MUC13 MYL6 MYO15B MYOF NCMAP NDUFA1 NENF NEURL4 NFIB NFKB2 NOP10 NR2F6 NTRK2 NXT2 NYAP2 ODAD4 PARK7 PDE7A PFN1 PHLDA1 PI4K2B PLOD1 PLXNA1 PMPCA POLR3D POTEE PPIB PPP1R3B PPP2R2B PRKCSH PRKD1 PRRG4 PSMB9 PTPRH PXMP2 RABL6 REEP3 RHOB RNASEH2A RNASEK RND3 RNF103 RNF24 ROMO1 RSAD2 S100A16 S100A6 SEMA3E SERF2 SH3PXD2B SLC20A2 SLC25A5 SLC35B3 SLC35B4 SLC38A1 SLC5A6 SNRPG SNX22 SPA17 SPTSSA SPTSSB SSTR2 TBC1D23 TBL1X TGFBI TIMM50 TLCD1 TM4SF1 TM4SF4 TMEM258 TMEM45B TMEM98 TMSB10 TRIM4 TSPAN17 TSPAN8 UACA UBB UBFD1 UBTD2 VAPB VASP VIL1 WDCP WDR5 YBX3 ZACN ZNF132 ZNF20 ZNF208 ZNF223 ZNF430 ZNF442 ZNF470 ZNF497 ZNF558 ZNF567 ZNF574 ZNF607 ZYX

Column: mmc7.xlsx-Enriched_in_alpha-Unnamed_10
Caption: Table S7Related to Figure 2F. Lists of gene sets that were found enriched in α-cells as compared with β-cells from non-diabetic adults
Genes (16): CCDC141 EPHA4 FAXDC2 FXYD3 FXYD5 HCN3 KCNH6 LPAR1 MT1G PKLR PRKD1 PTPRD SPINK4 TENM2 VASP ZNF704

Column: mmc7.xlsx-Enriched_in_beta-Table_S7_related_to_Figure_2F_Lists_of_genesets_gene_categories_that_were_found_enriched_in_beta_cells_as_compared_with_alpha_cells_from_non-diabetic_adults
Caption: Table S7Related to Figure 2F. Lists of gene sets that were found enriched in α-cells as compared with β-cells from non-diabetic adults
Genes (23): ADCYAP1 ANKRD34C ANO5 BMP5 DLK1 DNM3 EDA2R ENPP5 GREM1 INS-IGF2 KCNE4 MAFA MVD NEFM NPTX2 PCSK1 SGIP1 SHISAL1 SIX2 SIX3 SPAG6 UCHL1 ZNF727

Column: mmc7.xlsx-Enriched_in_beta-Unnamed_1
Caption: Table S7Related to Figure 2F. Lists of gene sets that were found enriched in α-cells as compared with β-cells from non-diabetic adults
Genes (57): ADAMTS4 ADM AHR AMT ANK3 ARHGAP18 ARHGAP26 BPNT1 C2orf42 CALD1 CCT6B CD9 CEP76 CHL1 CPAP CYB5D2 DHX40 ECE1 ETS2 EVA1C FAM53C FBXO28 FZD4 HAUS7 HDAC9 IGFBP5 KBTBD11 LAMA4 MIS18A MSN MVD MXD4 NEGR1 PDPR PIGV PPIL6 PRDM1 PRKCA PRMT2IP PTEN RBMS1 RECQL5 RTL8B SNX11 SOX4 SUMO4 TARS3 TMEM150A TMEM37 TNK1 TOM1 TRAF2 TRMT10B TSPAN1 TTC31 USP46 ZBTB35

Column: mmc4.xlsx-beta_cell_aging-Table_S4_Lists_of_genes_up_and_down_regulated_in_beta_cells_with_aging_FC_over_3_FDR_5_only_genes_with_reads_in_more_than_10_of_cells
Caption: Table S4This table contains the lists of genes up- and downregulated in β- and α-cells with aging and the lists of genes driving the pseudotime modules displayed in Figure S1B and E
Genes (1092): ABCB1 ABHD16A ABL1 ACTA1 ACTA2 ACTMAP ACYP1 ADAM17 ADAM19 ADAMTS1 ADARB1 ADCK5 ADCY2 ADCY5 ADCY6 ADGRA3 ADGRB2 ADGRL1 ADGRL2 ADK ADPRS ADSL AFMID AGT AKAP13 AKNAD1 AKR1C2 AKR1C3 ALG14 ALK ALKBH4 ALYREF AMACR AMOTL1 ANGPTL1 ANKRD42 ANKS1B ANO6 ANXA2 AOX1 APBA3 APBB2 APEX1 APOBEC2 APOBEC3B APOL1 APOL2 APOL3 APOL4 ARAP2 ARF5 ARHGAP1 ARHGDIA ARHGEF1 ARL16 ARPC1B ARPC4 ARRDC1 ARRDC2 ARRDC3 ARSB ARSL ASGR1 ASIC2 ASL ATG2A ATG4B ATG4D ATP11A ATP1B1 ATP2A2 ATP2B4 ATP5MC1 ATP5MC3 ATP6V1F ATPAF2 ATRIP AURKAIP1 AXL B3GALT4 B4GALT1 B9D1 B9D2 BACE2 BAD BAIAP3 BANF1 BAZ1A BBLN BBS5 BCAT2 BEST3 BIN1 BIRC3 BLNK BLTP2 BLVRB BMPR1B BOLA3 BRICD5 BTBD2 BTC BTN3A1 BTN3A3 C14orf119 C14orf93 C1orf35 C1orf56 C21orf58 C2CD4A C2CD4B C3orf52 CA2 CA8 CACNB2 CALR CAMK1G CAMK4 CAPG CAPS CAPSL CAPZB CARD11 CARS2 CASP8 CAV1 CAV2 CCAR1 CCDC12 CCDC124 CCDC13 CCDC141 CCDC149 CCDC157 CCDC167 CCDC28B CCDC40 CCDC8 CCL28 CCND2 CCNJ CCR10 CCT3 CD27 CD276 CD36 CD44 CD72 CD9 CDC37 CDC42SE1 CDKN1C CELA3A CELA3B CEMIP2 CENPB CENPV CETN2 CFAP144 CFAP206 CFC1 CFC1B CFL1 CFTR CHCHD5 CHEK1 CHST3 CHST8 CIB1 CKS2 CLDN3 CLDN7 CLEC11A CLEC2D CLEC4A CLPS CLPTM1 CLTRN CNDP2 CNGA1 CNIH2 CNN2 CNN3 CNTN3 COA3 COASY COL16A1 COL1A2 COL5A1 COPE COPG1 COX10 COX15 COX7A1 CPA1 CPA2 CPA4 CPB1 CREM CRISPLD2 CRYBB2 CRYM CSMD3 CSNK1G1 CSPG5 CSTPP1 CTDSP1 CTPS1 CTRB1 CTRB2 CTRC CTSS CTSZ CUL9 CXCL1 CXCL2 CXCL3 CXCL6 CXCL8 CYB5R4 CYBC1 CYP2J2 CYRIA CYSTM1 CZIB DAD1 DAP DAPK1 DBN1 DCAF4 DCDC1 DDA1 DDAH1 DDAH2 DDX31 DEGS2 DENND2B DEPDC5 DEXI DHX30 DIABLO DIRAS1 DKK3 DLG4 DLK1 DLL4 DMAP1 DMD DNAAF11 DNAL1 DNM2 DNMT3A DNPH1 DOK4 DOT1L DPEP1 DPM2 DPM3 DPP10 DPP9 DRG1 DSC2 DSEL DSG2 DTX4 DUOX2 DUOXA2 DYNC2I2 DYNLT1 DYNLT2B EBLN2 EBP ECEL1 ECSIT EFCAB5 EFHC1 EFTUD2 EGFR EHD1 EIF3F EIF3I EIF4E2 EIF5A ELF3 ELL2 EMP3 ENAM ENDOG ENDOV ENG ENTR1 EPHA4 EPPK1 EPS8 ETFB ETV1 EXOC7 EXT1 EYA2 EYS EZH2 EZR FABP5 FAM114A1 FAM167A FAM234A FAM3B FAM76B FANCE FANK1 FAP FARP1 FARSB FASTK FASTKD5 FAT1 FAU FCGRT FER1L5 FFAR2 FGB FHDC1 FKBP11 FKBP9 FLII FLNA FMO4 FOSL1 FRK FRMD4B FRMD8 FRY FSTL5 FUT2 FXYD3 GABPB1 GADD45G GALE GAP43 GAPDH GAS2 GBP1 GBP2 GBP3 GCH1 GFOD2 GGA3 GGCX GHSR GINS3 GIPC2 GJB1 GLIPR2 GLYCTK GMPPA GNL3 GOLIM4 GOT2 GP2 GPAM GPATCH3 GPC3 GPC6 GPLD1 GPR176 GRB2 GRIP1 GRIPAP1 GRPR GRWD1 GSTT1 GSTZ1 GTF2B GTF3C1 GULP1 H1-1 H1-4 H2AC20 H3C1 HDHD5 HEXD HEY1 HGF HHATL HID1 HIF3A HIGD1A HLA-DPB1 HLA-E HMGB3 HMGN5 HMOX2 HNMT HNRNPCL1 HOMER2 HS3ST1 HS3ST2 HSPA2 HYAL3 IAPP IDH3G IER2 IER3 IFIH1 IFIT3 IFT43 IFT70A IGDCC4 IGF2BP2 IGSF1 IGSF21 IGSF22 IGSF3 IGSF9 IKBKE IL13RA1 IL13RA2 IL17RA IL17RE IL1RAP IL32 IL4I1 IL5RA IL7 INO80C INPP5A INSR INSYN2A IP6K2 IPO4 IQGAP2 IRGQ ISL1 ITGA2 ITGA5 ITGAE ITGB1 ITM2A ITPKC JAG1 JAGN1 JAK3 JOSD1 JPT1 JUNB KAT2A KCNT2 KCNV1 KDELR3 KDM5C KHDC1 KIAA0040 KIAA0513 KIF26B KLB KLF4 KLHL1 KLHL41 KLHL8 KLK1 KMO KNTC1 KPNA2 KPTN KRT19 KRT80 KRTCAP3 KSR2 KXD1 LAD1 LAMA2 LAMA3 LAMB1 LAMB3 LAMC2 LARGE1 LARGE2 LCN10 LCORL LDAF1 LDB2 LDHA LEAP2 LEF1 LGALS3 LIPG LIPT2 LLGL1 LMAN2 LMAN2L LMCD1 LMF1 LMF2 LMNB2 LMO1 LMO7 LNP1 LOC391322 LOC728392 LPCAT1 LRP5 LRRC24 LRRC46 LRRN2 LRSAM1 LRTOMT LTBP4 LUM LYRM4 LYSMD1 MAB21L4 MAD1L1 MAGED1 MAGED2 MAGEL2 MAP3K13 MAP4K4 MAP6 MAP7D3 MAPK7 MARCKSL1 MBD3 MBOAT4 MCAT MCRIP1 MECOM MED15 MED16 MED25 MEST MET METTL1 MFAP2 MFAP4 MGAT1 MGP MGST1 MINDY3 MIOS MKS1 MLF1 MLH1 MLST8 MMACHC MMP16 MOB2 MOB3B MOV10 MPC2 MPL MROH8 MRPL14 MRPL3 MRPL4 MRPL43 MRPS23 MRPS24 MRPS26 MSC MSI2 MT1E MT1F MT1G MT1X MT2A MTLN MTM1 MTMR11 MVB12A MVP MYBPHL MYC MYDGF MYL6 MYO1C NAMPT NANS NAT14 NCAPG NCAPG2 NCCRP1 NCMAP NCOA7 NCS1 NDOR1 NDUFAF5 NDUFB7 NDUFS4 NDUFS5 NDUFS8 NDUFV3 NECTIN1 NECTIN4 NELFCD NEURL3 NFATC2IP NFATC4 NFIB NFKB2 NFKBIA NFKBIB NFKBIE NHEJ1 NHP2 NIM1K NINJ1 NLN NME1 NME3 NME7 NOC4L NOCT NOL11 NOMO2 NOP9 NOS1AP NOSIP NOTCH2 NPNT NPRL2 NR5A2 NRBP1 NRDE2 NRM NRP1 NRP2 NSMF NSUN7 NT5C NT5DC2 NTNG2 NTRK2 NUDC NUP214 NXT2 NYNRIN OAS3 OBSCN ODAD4 ODC1 OGN ORMDL2 OSCP1 OSTC OTUB1 P3H4 PABPC4 PAK4 PALMD PAPPA PARK7 PARPBP PCDH17 PCIF1 PCK1 PCSK1 PDGFA PDHB PDIA4 PDIA5 PDK4 PDLIM3 PDLIM4 PEG10 PEG3 PEMT PEPD PER1 PES1 PEX16 PFAS PFDN2 PFKL PFKP PGAM2 PHF5A PHLPP1 PI4K2B PIDD1 PIK3AP1 PIM2 PIRT PITPNA PITPNC1 PKHD1 PKM PKN3 PLA2G15 PLA2G4A PLAU PLD3 PLD6 PLEK2 PLEKHA5 PLK3 PLOD1 PLPP1 PLPP2 PLXNA4 PLXNB1 PMAIP1 PMM1 PMM2 PMPCA PNKD PNLIPRP1 PNP PNPLA6 POGLUT2 POLR1E POLR2J POLR3D POMT2 PPIB PPIC PPME1 PPP1CA PPP1R15A PPP1R3B PPP2R1A PPP2R2B PPP3CC PPP5C PPTC7 PRDX2 PRG4 PRICKLE1 PRKCZ PRKD2 PRKG1 PRMT1 PROM1 PRORP PRPH2 PRRG2 PRRG4 PRSS1 PRSS12 PRSS2 PRSS3 PRSS8 PRXL2B PSENEN PSKH1 PSMB5 PSMB6 PSMB9 PSMC4 PSME2 PSMG3 PTGFR PTGS2 PTK7 PTP4A3 PTPRE PTPRH PTPRS PTRHD1 PTTG1IP PXDN QPCTL RAB11B RAB24 RAB30 RAB34 RAB3A RAB3B RAB8A RABAC1 RABL2A RAD9A RALGAPA2 RANBP3 RAP2B RASA2 RASD1 RASGRP3 RBAK RBM8A RBP1 RBP4 RCN3 REL RELB REM2 RGS12 RGS4 RGS7 RHBDD3 RHOB RHOF RHOU RIBC1 RIIAD1 RIPK2 RMC1 RNF103 RNF121 RNF181 RNF207 RNF24 RNF7 RNPEP RPL22L1 RPL39L RPN2 RPS19BP1 RRAS RRBP1 RTKN RTL8C RUNX1 S100A11 S100A13 S100A14 S100A16 S100A6 SASH1 SCAND3 SCGB2A1 SCNM1 SCYL3 SDR16C5 SEC13 SEC24C SELENOI SELENOM SEMA3A SEPSECS SERPINB8 SERPINH1 SERTAD1 SF3B5 SFXN2 SH2D3A SH3BGRL3 SH3RF1 SHC3 SHF SHISA2 SHKBP1 SIAH2 SIDT2 SIK2 SIL1 SINHCAF SIRT2 SLC12A9 SLC15A1 SLC16A1 SLC18B1 SLC1A5 SLC20A2 SLC22A17 SLC25A22 SLC25A42 SLC27A5 SLC28A3 SLC35B1 SLC35B4 SLC35F1 SLC37A1 SLC38A1 SLC38A10 SLC39A13 SLC39A4 SLC39A7 SLC3A2 SLC43A2 SLC44A4 SLC5A6 SLX4 SMAP1 SMARCD2 SMDT1 SMOC1 SMYD3 SNAPC5 SNRPB SNRPD1 SNX12 SNX22 SOAT1 SOD2 SORBS1 SOX11 SP140L SPA17 SPATA17 SPINK1 SPOUT1 SPRTN SPTSSA SRA1 SRPRB SRRT ST14 ST6GAL1 ST6GALNAC5 ST8SIA1 STAB1 STAG3 STAT2 STIMATE STK25 STK32A STOML2 STON2 STRN4 SULF1 SUPT5H SV2B SV2C SWSAP1 SYCN SYNGR1 SYNGR4 SYTL1 TAF10 TAF6L TAGLN TAP2 TBC1D1 TBC1D17 TBC1D23 TBL3 TCEAL7 TCN1 TCTN2 TDG TECR TEN1 TENT5A TESC TFG TFPI TGIF1 TGM2 THBS2 THOC6 TIMM17B TIMM50 TIPARP TIPE2 TJP2 TLCD1 TLCD2 TLL1 TLL2 TM4SF1 TM4SF4 TM7SF2 TMC5 TMEM120B TMEM134 TMEM141 TMEM161A TMEM163 TMEM175 TMEM219 TMEM250 TMEM258 TMEM45A TMEM45B TMEM67 TMEM98 TMPRSS6 TMSB10 TMTC4 TNC TNFAIP2 TNFAIP3 TNFAIP6 TNFRSF11B TNFSF10 TNS2 TOMM22 TOR4A TPD52L1 TPH1 TPPP3 TRAF4 TRAM2 TRAPPC1 TRIB1 TRIM14 TRIM5 TRMT1 TRO TRPC4AP TRPM5 TRPV6 TSC22D1 TSC22D4 TSNAXIP1 TSPAN17 TSPAN8 TSPAN9 TSPO TTC39C TTC9 TTYH3 TUBA1C TUBB1 TUBB4B TUFM TULP2 TWF2 TXNDC15 TXNL4A UACA UBA7 UBALD2 UBB UBE2F UBFD1 UBTD2 UCP2 UGT2A3 UNC13A UNC5A UQCC4 UQCRC1 USP10 USP43 VAPB VARS1 VCF2 VDR VIL1 VMP1 VPS16 VPS25 VPS28 VPS72 VWA1 WDCP WDR55 WDR82 WNT5A WWC2 WWTR1 YBX3 YIF1B YJU2B YPEL3 YRDC YWHAE ZACN ZC3H12A ZC3HC1 ZCCHC2 ZDHHC12 ZDHHC3 ZDHHC9 ZFHX3 ZFP36 ZFP69B ZNF154 ZNF180 ZNF20 ZNF208 ZNF223 ZNF263 ZNF335 ZNF430 ZNF431 ZNF438 ZNF442 ZNF485 ZNF497 ZNF530 ZNF532 ZNF558 ZNF567 ZNF584 ZNF593 ZNF610 ZNF625 ZNF672 ZNF704 ZNF71 ZNF736 ZNF77 ZNF8 ZNF853 ZNF860 ZNF883 ZNHIT2 ZNRF1 ZSCAN1 ZYX

Column: mmc4.xlsx-beta_cell_aging-Unnamed_5
Caption: Table S4This table contains the lists of genes up- and downregulated in β- and α-cells with aging and the lists of genes driving the pseudotime modules displayed in Figure S1B and E
Genes (431): ABCA9 ABCC4 ACAD8 ACOT11 ADAM20 ADAMTS4 ADCK1 ADCY1 ADGRA2 ADHFE1 AGAP1 AGAP4 AKAP1 AKAP7 ALDH1A1 ALDOB ALKBH8 AMPH ANGPTL2 ANGPTL4 ANK3 ANKRD23 ANKRD34C ANO5 ANPEP ANTXR1 ARMCX5 ARMH1 ARSA ASPHD2 ATP1B2 BACH2 BCO2 BGN BHLHE41 BMP5 BRF2 C11orf65 C12orf60 C19orf18 C2orf42 CAMK2N1 CAMK2N2 CAMKK1 CAND2 CAPN13 CAPN3 CAPS2 CARD10 CASP6 CBFA2T3 CBS CBX7 CCDC121 CCDC198 CCDC51 CCDC78 CCDC88C CCNG1 CD302 CD40 CDH10 CDH2 CDK3 CDK5RAP2 CDKN1B CEBPB CERS4 CHADL CHEK2 CHL1 CHORDC1 CHTF8 CILK1 CLCN5 CLMN CLTCL1 CLUL1 CMTM3 CMTM8 CNKSR2 CNNM1 CNTLN COL4A1 COL4A2 COL5A2 CORO2B CREBZF CRYZ CSRNP2 CTSC CTSK CUBN CUZD1 CWF19L2 CXCL16 CYB561A3 CYP4V2 DAB2 DCBLD2 DDC DDIT3 DDX3Y DDX54 DEK DEPTOR DHRS11 DHRS3 DIP2A DMRTA1 DNAH5 DNM3 DOCK11 DPP4 DUSP6 EDA2R EDNRA EGR3 EGR4 EHD2 EIF1AY ELK1 ELMO2 ESR1 EVA1A F8 FAAH FABP4 FAM117A FAM135B FAM13A FAM151A FAM151B FAM219B FAM53B FAM91A1 FAS FAXC FBXO28 FGD4 FHIP1A FIGNL1 FOXQ1 FSIP2 FUBP3 FZD4 GABPB2 GCG GCSH GLCCI1 GLT8D2 GOLGA8A GPR22 GRHL1 GSDME GSN GYG2 HAS3 HAUS3 HERC5 HIF1AN HINFP HLA-DQB1 HPCA HS6ST1 HS6ST3 HSBP1L1 HSD17B7 HSF4 HSPA12A HSPA14 IFI16 IFIT1 IFT80 IGFBP3 IL20RA ING1 ING2 IRX2 ISG20 ITPR3 JMJD4 JPH3 KCNG3 KCTD10 KCTD7 KDM1B KDM5D KIAA0232 KIAA1328 KIF22 KIF24 KIT KLHL24 L3MBTL1 L3MBTL2 LAMA5 LBH LDHB LDLRAD3 LHFPL2 LIPT1 LRRC39 LRRC4 LRRTM3 LSAMP LY75-CD302 LZTS1 MAML1 MAP3K3 MATN2 MBNL3 ME1 MEX3C MEX3D MGARP MIS18A MLLT11 MMRN1 MOB1B MPDZ MSH5 MSN MTMR14 MYRIP NAALADL2 NAB1 NALF1 NBEAL2 NDRG1 NDST2 NEBL NEXN NIBAN1 NKX2-2 NLRX1 NMT2 NOP53 NOTCH3 NPC2 NPPA NPRL3 NPTX2 NUMBL ONECUT2 OSBPL7 OTOGL PACC1 PACS1 PAPPA2 PATZ1 PCP4 PDGFRB PDZD2 PDZK1 PELI2 PGR PHGDH PIKFYVE PIPOX PLA1A PLA2G6 PLCB4 PLCH2 PLEKHA2 PLEKHH3 PLPPR1 POLE2 PON3 POT1 PPP1R13L PPP1R3E PPP1R9B PPP2R3A PRADC1 PRDM1 PRKAR2B PRUNE2 PSAT1 PTAR1 PTPDC1 PTPN13 PTPN21 PWWP2A QTMAN RAB31 RASGRF1 RASGRF2 RBPJ RCBTB1 RDH5 REEP1 REEP2 REG1A REPS2 RETREG1 RGL1 RGPD4 RGS22 RIMKLA RMND5A RNF144A RNF144B RNF157 RNF32 RPS28 RPS4Y1 RPS6KA2 RSL24D1 SATB2 SATL1 SCD5 SCN2A SCRG1 SDHC SERPINE1 SEZ6 SGSM1 SH2B3 SH2D3C SH3KBP1 SH3TC1 SHISAL2B SHMT1 SIDT1 SIX2 SIX3 SIX4 SLC16A12 SLC22A15 SLC23A2 SLC26A6 SLC30A4 SLC34A2 SLC35D2 SLC39A8 SLC44A5 SLC8A2 SMG9 SMYD4 SNAP91 SNN SOWAHC SOX9 SPATS2 SPDYE2 SPDYE2B SPECC1 SPIN3 SPP1 SPRY4 SRPX2 SRXN1 SSH3 SSPN STAMBPL1 STAT4 STEAP2 STXBP5L SUMO4 SWT1 SYK SYT7 TACC2 TACSTD2 TANC2 TCEAL6 TDRKH TFF3 TGFBR3 THSD7A TIFA TIMP2 TIRAP TMBIM1 TMCC3 TMEM130 TMEM132A TMEM132B TMEM176B TMEM203 TMEM260 TMEM54 TMX3 TNIP2 TTC28 TYW3 UBN2 ULK1 UNC5B UNC5C USF3 USP6 USP9Y UTY VAC14 VAMP4 VIM VPS13D VPS37A VSTM4 WASF3 WDR76 WRAP73 YAP1 ZBTB22 ZDHHC16 ZFP36L2 ZFY ZIK1 ZKSCAN1 ZNF175 ZNF212 ZNF230 ZNF284 ZNF346 ZNF418 ZNF471 ZNF503 ZNF512B ZNF561 ZNF573 ZNF595 ZNF646 ZNF684 ZNF700 ZNF737 ZNF772 ZNF775 ZNF91 ZSCAN30

Column: mmc4.xlsx-beta_cell_aging-Unnamed_10
Caption: Table S4This table contains the lists of genes up- and downregulated in β- and α-cells with aging and the lists of genes driving the pseudotime modules displayed in Figure S1B and E
Genes (579): A1CF A2M ABCB1 ABL1 ACSM1 ACTA2 ACTG1 ACVR1B ADA ADAM19 ADCY3 ADCY5 AEBP1 AFMID AHNAK AKAP13 AKR1C2 AKR1C3 AKT1 ALG14 ALK ALS2CL ALYREF AMOTL1 ANG ANO6 ANXA1 APOL1 AQP3 AQP7 ARAP2 ARHGDIB ARID3A ARPC5L ARRDC1 ARRDC2 ASAP1 ATAD2 ATP5MC1 ATXN1L AXL B3GALT4 BBLN BCHE BCL2L15 BNC2 BNIP5 BRAT1 C14orf93 C1S C1orf54 C2CD2 C3 CA2 CABLES2 CAMSAP3 CAPG CAPNS1 CAPS CARD11 CAVIN1 CCAR1 CCDC170 CCDC40 CCDC8 CCNB3 CCNJ CD151 CD248 CD27 CD68 CD74 CD99 CDAN1 CDC37 CDH11 CDK4 CEACAM1 CENPB CFB CFTR CHMP4A CHRM3 CHST8 CKS2 CLDN1 CLDN2 CLDN3 CLDN7 CLEC11A CLEC4A CLPTM1 CLTRN CMAS CMTM6 CMTM7 CNN2 CNOT11 COL12A1 COL16A1 COL1A2 COL5A1 COL7A1 COX10 COX15 CRACDL CRISPLD2 CRYAB CRYBA2 CSKMT CSMD3 CSNK1A1L CTDSP1 CTSS CXCL1 CXCL2 CXCL8 CYB5R4 CYBRD1 CYP2J2 CYSTM1 DBN1 DBNDD1 DBNL DCAF4 DCN DDA1 DDAH2 DDT DDTL DKK3 DLL4 DNAJB7 DNM2 DNPH1 DOC2A DSC2 DUSP28 ECSIT EFCAB5 EGLN2 EGR2 EID2B EIF3F EIF4G1 EIF5A ELF3 ELFN2 EMP1 EMP3 ENG ENTR1 EXOC7 EXT1 EZR FAM32A FAP FBL FBN1 FCER1G FFAR1 FFAR4 FLNA FNBP1L FTH1 FTL FXYD2 G6PD GAB3 GALE GARRE1 GAS2 GAS2L1 GBP3 GDF15 GFOD2 GGA3 GGT1 GINS3 GJA1 GJB1 GJC1 GLIPR2 GLUD2 GLYCTK GMDS GMEB1 GNB2 GPAM GPN2 GPRC5A GPX8 GRB2 GRB7 GRIPAP1 GSTM1 GTPBP2 GULP1 H2AC11 HAUS8 HCN3 HEBP1 HEY1 HFE HHATL HIP1R HLA-E HLA-G HNF1B HNRNPCL1 HS3ST1 HSD11B1 HSPA1B HSPB1 IFIH1 IFIT3 IFITM1 IGF2 IGSF21 IKBKB IL17RA IL17RB IL1RAP INO80E INPP5F INSR INSYN2A IPO4 IRF7 IRGQ ITGA2 ITGA5 ITGB5 ITPKC JAG1 JPT1 JUNB KANK1 KANK4 KAT2A KAT5 KCNT2 KDF1 KLF5 KLHDC7A KPTN KRT19 KRT40 KRT7 KRTCAP3 LAMB1 LAMB3 LAMC2 LAMTOR2 LCN2 LGALS1 LMF2 LOC391322 LPCAT1 LRP5 LRPPRC LRRC1 LRRC37B LRRC57 LUM LYNX1 LYRM4 MACROH2A1 MAFG MAN1A1 MAP6 MARCKSL1 MAST2 MCTS2 MECOM MED15 MED27 MEF2C MEIS2 MET METTL1 MGLL MGST1 MICALL2 MIGA2 MINDY3 MIOS MIS18BP1 MMACHC MMP10 MMP14 MMP16 MMP2 MOB3B MRNIP MRPS26 MSC MT1G MTMR11 MUC13 MXRA5 MYH9 MYO15B MYOF NAT14 NAXD NCMAP NDOR1 NDUFAF5 NDUFS8 NECTIN4 NENF NEURL4 NFIB NFKB1 NFKBIA NLE1 NLN NOC4L NOP10 NOTCH2 NPRL2 NQO1 NR0B1 NR2F6 NRDE2 NRM NSA2 NTNG2 NTRK2 NUDT1 NUTF2 NXT2 NYAP2 OAS3 OCEL1 ODAD4 ODC1 OLFML3 PABPC3 PALB2 PDE7A PDGFRA PDIA5 PDLIM7 PDXDC1 PEG10 PER1 PEX7 PFN1 PGF PHF5A PHLDA1 PHLPP1 PI4K2B PIK3AP1 PIK3C2A PLAU PLEKHA8 PLEKHG3 PLOD1 PLXNA1 PLXNB2 PMM1 PMP22 PMPCA PNPLA7 POLR1E POLR3D POPDC2 POTEE PPIC PPL PPM1F PPP1R15A PPP1R3B PPP2R1A PRC1 PRKAB1 PRKCSH PROM1 PRORP PRPH2 PRSS1 PRSS8 PSMB9 PTAFR PTGR1 PTPRF PTPRH PTPRN2 PWP2 PXDC1 PXDN PXMP2 RAB24 RAB27B RAB3IP RAB5C RABL2A RABL6 RAD9A RALY RANBP3 RBM8A RBP4 REEP3 REL RELB RFWD3 RHEX RHOB RHOBTB2 RNASEH2A RNASEH2C RND3 RNF103 RNF121 RNF181 RNF24 RNF31 RPL23A RPL39L RPN1 RPUSD2 RRAS RSAD2 RUNX1 RUVBL2 S100A11 S100A16 S100A6 SCAND3 SCO1 SCTR SEMA3E SERINC2 SERPINB2 SERPINB8 SGCB SH2D4A SH3BGRL3 SH3PXD2B SLC12A7 SLC16A1 SLC20A2 SLC28A3 SLC35B3 SLC35B4 SLC38A1 SLC3A2 SLC5A6 SLC67A1 SLX4 SMARCC2 SMIM3 SMPD3 SNRPE SNX21 SNX33 SORBS3 SP2 SPA17 SPARC SPG7 SPHK1 SPON1 SPRING1 SPSB3 SPTSSA SPTSSB SSTR2 ST6GAL1 ST6GALNAC5 ST8SIA4 STARD10 STIMATE STK16 STON1-GTF2A1L STON2 STS TACC3 TAF3 TAF5 TAGLN TAP2 TBC1D23 TBL1X TC2N TCIRG1 TCN1 TDO2 TEPSIN TFPI TGFB1I1 TGFB2 TGFBI TGFBR2 TGIF1 THBS2 THBS4 THY1 TIMM17B TIMM50 TIPARP TIPE2 TLCD1 TLCD2 TM4SF1 TM4SF4 TMC5 TMEM175 TMEM185A TMEM45B TMEM98 TMSB10 TNC TNFAIP3 TNFAIP6 TNK2 TOMM22 TPBG TRAPPC14 TRIM4 TRIM46 TRPC4AP TSPAN17 TSPAN8 TTC9 UACA UBFD1 UBTD2 UGDH UNC5A VANGL1 VAPB VASP VIL1 VNN1 VNN2 VPS36 VPS37B WDCP WDR45 WDR5 WDR82 WLS WNT5A WWTR1 XAF1 XRN2 YBX3 YPEL3 ZACN ZCCHC4 ZFAND2B ZFHX3 ZNF132 ZNF17 ZNF20 ZNF208 ZNF223 ZNF232 ZNF250 ZNF398 ZNF430 ZNF442 ZNF470 ZNF485 ZNF497 ZNF558 ZNF567 ZNF574 ZNF607 ZNF610 ZNF70 ZNF768 ZNF883 ZYX
